Source: Rummagene, which extracts columns of genes from supplementary tables. Genes are given as human symbols even where the study used another organism, and not in the table's order.

Genes (10): IL2RB BCL2 TH CSF1R CAPN9 LARS2 FGA VWF SEMA3A TPO
Column: media-2.csv--genenames_1kb

Genes (9): TPO IL2RB SEMA3A CSF1R VWF LARS2 FGA CAPN9 BCL2
Column: media-2.csv--genenames_10kb

Paper: PMC10028909
